Paper: PMC9900819 (part 2 of 2)
Source: Rummagene, which extracts columns of genes from supplementary tables. Genes are given as human symbols even where the study used another organism, and not in the table's order.

Column: media-1.xlsx-Table-5-symbol
Caption: sotorasib (AMG 510) or adagrasib (MRTX849) with a panel (n=179) of small molecule inhibitors (**Suppl. Table 1**)
Genes (1729): ADGRG2, STC2, NKX6-1, DOK7, PLXNC1, NMUR2, RAB27B, CALB2, RCBTB2, EFHC2, KRT33B, MS4A8, CA1, AR, WFS1, OTUD7A, WT1, SLC17A9, PDLIM3, IL16, SLC19A3, PCDHB8, FXYD2, DCDC1, CD300C, EBF4, PLD5, GPR3, OTOF, GCHFR, CERS4, GOLGA8K, TRIM63, IFITM2, SRPX2, MYRIP, FAM3B, PLA1A, FCGBP, NLRP12, IGFL2, CTNNA2, PGAP4, UBASH3B, CFB, SLC26A3, HOXC4, LEMD1, RPL10L, MTMR11, DRD2, PRR9, LPAR1, PGLYRP2, TRPV6, RPS16, KCNJ3, KL, HSD17B2, PNLIPRP3, ADAMTS20, CAVIN3, BTBD16, H4C9, ABCA1, VWCE, POU5F1B, AFF2, TSPAN12, NTM, BCAT1, NCALD, ANXA8, H3C12, FNDC7, SULT1E1, PRPH, APOE, CIART, CES2, BEX5, RRAD, CYFIP2, PTCH2, SDK2, GPD1, NOTUM, GYG2, CFAP91, GMPR, MAGEB2, INPP5J, CCL2, PFN2, CCDC69, LRRC8A, NCAM1, RGL4, SEC16B, SGK2, GPX2, SPRR2D, HECW1, SPRR3, INCA1, MUCL1, TFEC, DCBLD2, KIAA1549L, CSMD2, KLHL30, DACH1, ETV1, ARL14, BTBD17, AGAP2, SLC5A12, CDK14, H1-5, NEK5, TCN1, DMRT1, CHRNA7, HHLA2, SLC25A20, CASP1, NIBAN1, SH3BP5, TCEA2, TMEM220, TMEM200A, DLEC1, GPR142, PFKP, S100A4, SEC14L6, PPARD, EGFR, PRKCG, MGAM2, NEB, KRTAP4-9, APOBEC1, PADI1, S100A9, RHEX, CDH17, IYD, HEG1, CD40, SV2B, KIT, SPTSSB, LIPK, SYN2, APOL4, PKNOX2, CYP2J2, PCDHB5, DUSP4, ALDH1A2, LEFTY1, LCE3D, SNX9, KCNJ15, STOX2, SLC25A48, PIWIL2, DRC7, LGALS7, PCDHB6, BMPER, KRTAP4-7, ACTA2, FOLR1, PHGR1, OBP2B, CD4, ZNF280A, IL22RA2, OR10AC1, SLC2A1, MEGF11, FADS2, MAMLD1, ARHGEF40, PDZK1IP1, PHLDA1, PLEC, KRT78, CES3, SELENBP1, REG1B, TMEM266, APLF, FADS1, FEZ1, ACKR3, CPLX2, COL9A2, SMIM10L2A, TMEM63C, ADA2, IL23A, GPR179, PPEF1, MAP3K12, SLC6A11, RAB9B, PALLD, BEST4, CCDC110, RCN3, RIMBP2, NREP, KRT83, CD8B2, PRIMA1, PCP4, PDGFD, HOXC11, COL27A1, NLRP6, KCNH4, TCEA3, SPMIP5, EFS, ANXA13, NPIPA2, GPR155, CAPN3, LAMC3, C2, IL17C, MAGEA11, KCNAB1, HOXC9, SAMD5, ST3GAL4, FGFBP1, S100P, TSPAN7, PHACTR3, IGSF23, CFAP57, GABRP, KIZ, RHOD, ADGRF3, LRRK2, COL13A1, DNAAF11, IL10RA, GLOD5, FOXP2, CFAP61, CCL22, CST6, FBXO39, VSIG2, FBLN5, PRLR, FGF19, IL17REL, SERPINB4, KRABD2, PXDN, ENOX1, RIMKLB, NICOL1, PACSIN1, DSG4, RTN4R, GAL3ST4, GPAT2, SACK1C, ALDH1L2, TXLNB, TMPRSS11F, TH, RNF186, ANG, ZFP42, JUNB, ACKR2, IL1B, DDC, CDSN, TAS2R60, FLT4, TGM5, COL6A6, CT45A10, SNCB, IL20RA, GJB4, RAB35, ERICH5, MMP2, PREX2, LINGO1, TCF24, ARHGAP9, TMEM86A, CDK6, PDE4D, MAGEH1, PDZK1, CD6, ITGB2, H3C15, FILIP1L, LDLRAD4, HTR4, ATP8A1, ANKRD37, RNF222, GPC2, NPHS1, UST, GAL, PELI2, ACP7, VAV2, NRP2, ADGRF1, CCR4, LAPTM5, TREH, TM4SF20, ADRB2, KLK13, COL9A3, MEP1A, INMT, CYP2C18, C15orf62, CLPSL1, TMEM229B, PAX5, FXYD5, SERPINA4, GKAP1, RETREG1, SHOX2, ACTL8, UGT1A6, LIPC, TNNT3, WNT10B, TMEM150B, RYR2, GDF15, ZEB2, ADGRE2, MSI1, ATP5MGL, INSIG1, UPK3A, MYH15, GDPD3, SFTPA2, TMEM72, PDZRN3, PAQR8, GUCY2D, MT-ND6, RGPD6, DPEP1, ENPP1, HOXA13, SOX8, ASAP3, CALCR, THBS4, GNAL, SLC7A11, FBN3, BHLHE41, NOXRED1, PYGO1, COL1A2, DKK4, SMPX, CHODL, NPIPB11, SUGCT, GOLGA8N, LYPD8, TMTC1, CXCL10, FAM78B, STAT4, ETV4, MXD1, RTBDN, ZNF365, CACNG8, CYP27A1, CPS1, SLC16A2, SLC51A, ADAM19, CA8, SLC2A5, RASSF4, CRMP1, RASGEF1A, PCLO, RXFP4, SLCO1B1, PRSS27, FPR2, COL22A1, HRK, ITGA1, ANKRD22, PADI2, BIN2, SPTB, TGFB1, PTGES3L, PHACTR1, PTTG2, LRRC31, PRB2, TGM3, GADD45A, CXCR2, DKK1, HOXD3, FABP6, MYZAP, FAM169A, ACRBP, TFF3, CD163, H4C15, CC2D2B, CALHM3, MYOM1, FGFR1, VASH1, NRG2, DEFB1, NRP1, ANGPTL2, NLRP7, VIM, C11orf91, H2AC19, GALNT6, LRP4, KLK14, MORN5, FUZ, GNG4, LRRC9, HOXC6, NR3C2, CATSPERQ, FGGY, SPTBN5, DNAH9, CLDN9, ALX1, RBP2, SPINK1, TRPM8, CX3CL1, PDE4B, DDIT4, KRT31, ZNF114, NECTIN1, CCDC175, CES1, POU2AF3, DNAAF4, ZMAT1, RBP1, PPP1R3G, SLC22A31, SAMD3, HEPH, EREG, PRCD, GSTM2, RNASE7, TMEM150C, TMEM8B, TPSG1, CRCT1, TNFRSF1B, SULT1C2, MUCL3, SEMA6C, CERS3, SLC12A3, FBXO15, KCTD12, GPR176, KITLG, TFR2, PLAT, GPSM1, HEY1, IL34, EFCC1, CXCR1, FOXF1, SERPINA1, TAFA3, ADAM23, DNAH10, DYRK1B, ARNT2, SEMA4G, KLK5, IER5L, STEAP1, CLU, NELL2, MATN1, ST8SIA6, CYP2C19, HLA-DPB1, MMP7, DYRK3, EPPIN-WFDC6, LAT2, CEACAM6, DEPTOR, DUOX1, GPX3, CNTNAP1, PCDHB16, CACNA2D2, NLRP4, BDNF, PTPRS, FSD1, MUC19, APBA2, FAM81B, ADIRF, HK2, SLC6A16, SAMD9, SLCO2A1, TRIM15, IL27RA, HTR3A, AIFM3, SECTM1, PLA2G4A, INPP5D, TBX5, NT5E, IRS1, UGT2B15, FFAR2, SLC22A11, SULT2B1, CACNA1I, GCOM1, WNT5B, SOCS1, CFAP65, ANKRD62, ZNF134, TPM4, GJB2, PARP15, CTXND1, GFI1B, ANK1, KIF5A, C8orf44-SGK3, CXXC4, SLC16A3, TSSK4, HCN2, ETS2, FGR, NKD2, GAB3, ERICH4, STAG3, SLC5A9, TTC9, ESR2, KRT7, SMAD6, LHX9, MAGEC2, RPS6KA6, PALM3, CALB1, PANO1, CLTRN, SPINK7, CNDP1, SVEP1, IER3, EVPLL, LRRC36, PGM5, ABCA6, PCDHB7, LRAT, BCLAF1P2, KPNA7, SIDT1, DOCK11, FREM1, MUC4, SSPN, NCF4, SPIB, RPTN, MUC12, MYO1G, COL4A5, TMEM190, IL32, STOM, GLYATL1, PRSS36, CEACAM18, SLC4A8, SOAT2, IFNE, TGFBI, CELF5, SEC14L2, PGAM4, CYP27C1, MYO1A, VWA2, MAGEA9B, LAMP5, TOX2, N4BP3, GNB3, GPRC5D, NACA2, RASSF10, SHANK1, MUC17, OR2J2, CSF2, FGF13, OR1L8, VRTN, ALOX15, ST3GAL6, FADS6, ABLIM3, IGFL1, SPRED1, OXER1, PIGR, PHGDH, CLCN1, PHOSPHO1, GCNT4, THRB, GLRX, SRRM4, SLC26A7, TGM6, BTBD19, KRT3, MT3, TMPRSS11D, S100A11, TRMT9B, SRPK3, KRTAP1-3, IER5, LDLR, C5AR1, MAGEA12, GOLGA8M, DUSP15, ITPRID1, CYP2C9, ZNF233, IHH, TSPYL5, ABCB1, SLC7A2, AGT, CXCR3, GALNT8, TGFA, GRB14, ALDH3A1, RAI2, CDX1, G6PC1, MRAS, MS4A15, MAGEA1, ALDH1A1, PTCH1, BGN, AREG, KCNB2, SOX6, KRTAP2-3, DUSP1, EXOC3L1, ZFPM2, EVA1B, ADH6, MPO, GPM6B, YJEFN3, EPPIN, TMEM238L, NDNF, NNMT, TMEM132E, CLIC6, SCEL, GPR20, PLA2G4D, EIF3CL, EPB41L3, GBA3, ODAM, KRT5, SERPINE1, HAVCR1, KIFC3, CTSE, MALL, CSAG3, ACADL, SLC30A10, PID1, ATP6V0C, ALPI, PRDM16, CEP112, SLC23A1, MUC5AC, CLIC3, CAV1, IL36G, CCDC158, NPC1L1, SLC28A3, H4C12, MUC21, ADH4, GATD3, STAC2, BST1, CCDC85A, RASL11A, TPPP, RP1, ANXA1, CEL, ATP1A2, SLC5A2, PROM1, SLC60A1, SLC16A6, PRR7, PRDM1, ROBO4, CXCL14, CEMIP, CATSPERT, NPIPA8, CFAP157, CITED2, IRX4, FABP4, BEST1, NHS, FUT6, ABCG2, RBM11, ENPP7, BMP2, SGK1, BMP4, CD79A, GATA6, HPD, ZAP70, DKKL1, DCHS2, RAB15, MUC3A, LCE3E, PLK3, LRG1, TMEM158, PRSS23, DLG2, TMEM140, REG1A, FCGRT, DENND1C, CDH23, NME5, TRIM54, AGBL4, FEZF1, SPINK5, DTNA, FOXL1, ADGRG7, ZNF711, PEG10, KY, DSG1, OPRM1, RBP4, CTSD, MOGAT2, ANKRD30A, ASPN, MUC13, PIP5K1B, LURAP1L, MNX1, PDK4, KLHL13, EIF5A2, DPF1, AXL, EGFL6, AANAT, LAMA2, ZNF280B, TLE6, CREB5, SLC43A3, UGT2B17, ZFHX2, GPR50, PYGB, TACR2, FMO5, MCMDC2, SERPING1, SPMIP6, GBP2, MEFV, FCMR, MEI1, ZNF618, EDN3, KRT79, PRUNE2, SYT5, BCL2L14, ANKRD6, SYNE1, ZC3H11B, AMDHD1, ADGRL2, NANOG, HMCN2, FBXO17, MOCOS, NDRG1, KRTAP4-12, TNMD, ANKS4B, SLC2A6, ARSL, LBH, H4C11, PRRX2, SMO, GALNT18, KSR1, KLHL32, PLSCR4, CDH16, MEIS3, GRAMD2A, EPHB6, RAB6C, ESR1, UNC5A, CCL28, CYP3A7, HMGA2, LPO, FGF2, CACNA1F, CACNA2D3, SHH, HEPHL1, ANKRD34A, PTPRO, WNK4, SLC6A7, NABP1, KLHDC1, PRMT8, SLC23A3, LTBP3, SLC16A14, KCND1, CHI3L1, DCLK2, LCK, MAP1LC3A, MYBPHL, CT45A1, RAB19, PAPLN, GDF7, ANKRD44, CCR9, BHLHA15, H3C14, SERPINE2, NAV3, HS3ST3B1, PARVB, TAGAP, ECM2, ZMYND15, SPESP1, SLC2A4, GREB1, MAPT, SUSD4, UCHL1, PAPSS2, FHL1, IL2RG, TMEM255B, CSF1, MALRD1, NRG1, GPM6A, TIAM1, RAPGEF3, SCML2, FAM131B, IQGAP2, CSF1R, WFDC8, MAT1A, HSFX1, JPH4, ARHGAP22, SLC7A9, SELENOM, OR13A1, ACSS1, PGGHG, CSF2RB, HPN, CPAMD8, TMCC3, GAS7, ESPNL, LRRC43, TMEM98, CFAP210, KCNK17, MME, KRT37, XPNPEP2, KCNK15, SPATC1L, SEMA3F, PABPC3, COL8A2, SCN9A, SLC6A14, TTLL6, TTC28, RYR1, SAA1, ADRA1D, ESRRG, HES5, PKLR, TSPAN6, DNAJC15, TDRD5, HOXC10, FIGNL2, OSR2, TNFAIP3, NFASC, FOSB, UNC13A, LRRC10B, NYAP2, KIF12, KDR, ATP6V0A4, NID1, MMP10, TMPRSS11E, CTNNA3, CREB3L1, PI3, WFDC6, KRT1, ACSM3, CPA4, GRK7, IL1RN, CYB5B, BNIP5, IL18R1, POF1B, MUC22, CCDC141, LTBP1, HOXC12, SEPTIN4, CHRFAM7A, SLIT1, RNFT2, ADM, TDRD6, SLC9C1, KRTAP5-7, IDO1, SERPINB3, ASCL1, ADCY5, KRTAP4-8, CDH11, GLIPR1, OLR1, MMP24, WFDC2, CDHR1, POTEI, GPC4, C20orf203, P2RY1, GPR173, SASH1, NIPAL4, CXCL2, JPH3, EYA2, KIF6, MPRIP, TRPA1, CASTOR1, ERO1B, KRT27, GNG2, SRL, ABCG5, PLCL1, SLC4A9, SLC47A2, PLA2G4C, MMP20, SLC13A3, C14orf132, ELFN2, FAM177B, WFDC10B, TCHH, CXCL17, IL40, FABP2, NDRG2, SRGN, DMBT1, SYNE3, A1CF, NUPR1, TMOD1, SCN5A, GARIN1B, SLC39A5, ATP2A3, PTH2R, ABCA10, CHN2, RUNDC3A, USP51, ARHGEF4, HLA-DQA1, HSF4, SERPINB13, ALDOC, MYCN, KRT20, SMIM10, FBP1, NXF3, VWA5A, CYS1, CACNA1E, COL6A5, C19orf84, PKDCC, SMC1B, PCK1, SPEF1, PPFIBP2, CIMIP2B, NIBAN2, FAM221B, NUP210, LIF, SLA2, GPER1, CPXM2, APOBEC3B, LGALS7B, PLCL2, FOXA1, CSGALNACT1, CD177, STRC, PIK3R5, ZDHHC15, PCDH19, ANKS1B, MYO18B, DEPP1, ABCB4, VSTM5, ANTXR2, MOB3B, CCDC149, ABCC3, CFAP299, COL4A1, LGALS4, MYEOV, VEGFD, SPRR2E, GRIP2, TGM2, ITGB7, CNN2, TMEM40, ANKK1, C19orf18, B3GALT5, GSDMB, PAPPA2, CSMD3, SELL, NLRP2, MEGF10, BLNK, CXCL8, GJC2, FAM90A1, CYP2B6, CYP4X1, GNRHR, PON1, HNRNPCL1, DHRS9, MT2A, CLDN15, FER1L6, ARHGEF25, ITGAM, PLA2G4E, SLCO1B3, PPP1R1A, ZC3H12D, TLX1, AOC3, SPATA32, VASN, H3C7, DPEP2, AKAP7, GXYLT2, CHST11, SLC43A1, NMNAT2, PHYHD1, SSC5D, NOS2, SLFNL1, GLTP, AXDND1, ITM2C, HPX, CEMP1, KCNMA1, SAXO5, SMIM24, CHP2, SPRY4, SV2A, SLC4A4, CLCA4, TRIM74, CD36, PARM1, CCL26, TRIM10, CYSRT1, TM4SF4, MAFF, TMC7, CKM, CD7, CYP24A1, KRT17, PLXNA2, RAET1G, CIMAP3, MUC1, CPSF4L, GADD45B, MDFI, CEACAM7, TPO, AOX1, LTB, EPHB1, ACTG2, MB, ARMC12, DENND2A, DLL4, SLC2A3, EVA1A, HYDIN, TNNC2, SERPINB2, CAMKV, ADAMTS16, GJA3, ATP10B, COL11A2, GPR63, HPCAL4, SGSM1, CAPN9, ERRFI1, H1-3, CHI3L2, SACK1A, TLR3, NPSR1, MUC5B, CBARP, PHLDA2, IL12A, GCGR, TMEM132C, EXT1, HS3ST1, ABCG8, CHRM1, ABI3BP, NHSL2, SPRR1B, TRAF3IP3, ADAMTS10, KLK3, XAGE1B, ZBED2, FHOD3, KPRP, CXCL6, GPR37L1, BMP6, SH3PXD2A, KCNK3, KCNK9, ITIH6, FLNC, MACROH2A2, TRDN, SAA2, RIMKLA, FAM194C, UBASH3A, SEPTIN5, LRFN4, FAM9C, APOBR, LAMA3, SARM1, CCN2, HOXC8, RND2, PHYHIP, LIMD2, OR1Q1, MARK1, FOS, SCD, FOXJ1, MYH7, EPHA2, MAGEC3, HLA-DOA, SYT2, PSORS1C2, SLC12A5, MAGI2, RNF144B, ZNF85, HES4, FOSL1, NWD1, PAG1, GDPD2, L3MBTL4, PLCXD1, ERC2, NOX5, OSBPL6, MTARC2, ANKDD1B, KLK7, LGI2, F13A1, GJB7, CCDC80, IGFBP4, OVGP1, EGR1, WIPF3, CLDN23, GPR15LG, SLC24A4, RTKN2, LRRC34, HHAT, H3C1, CXCL1, ADAMTS9, MROH2A, NTN4, CA9, CSNK1A1L, MAGEA8, IRF4, DGKI, PCDHA12, ATP10A, PIPOX, CRYBA2, ACVRL1, CAPN6, IGFALS, ID1, HSF5, RNF212B, TAC3, TMEM52B, PLCB2, GUCY2C, PLXNA4, FRMD3, CNR2, VIPR1, LMOD3, PRICKLE2, KRT71, SLC14A2, PAPPA, CIROZ, HGFAC, IL36A, ZNF556, ADTRP, CYP1B1, CARD9, PLEKHA4, MMP1, COL12A1, DOCK2, DNAAF1, NR1I2, AGRN, BRSK2, FYN, H4C1, PNMA5, ZNF541, MXRA5, RASGRP1, SLC30A3, HOXC5, ADORA1, OR2D2, EDN2, NRXN3, KCNJ2, HSD17B14, ACE2, LAMA4, SIK1, BOD1L2, RTN4RL1, SPRR1A, FHL2, PLAC8, MIA2, TTYH2, DEPDC1B, KIF1A, ZNF223, CACNA1A, PIWIL1, FAM43A, ENTREP1, IL18, CSRNP1, XCL1, PLEKHS1, MAGEB6, MLC1, WHRN, SLC9A3, BCO1, VWA3B, TSNAXIP1, MAB21L4, SLCO2B1, TFAP2C, CXCL11, PPP1R18, CPNE8, SLC25A29, STYK1, SHB, ONECUT3, NME9, SEMA6A, WFDC5, LSP1, IGFL4, APOB, RPGRIP1, FAM156B, PLAU, LGALS2, UNC93A, CLDN2, TBATA, CALML3, LZTS1, CCL14, CYP27B1, ITGA5, IL19, IVL, CPE, GPC3, HMGN5, NEURL1, DACT1, FMOD, ORM2, MANEAL, PRTG, TTYH1, HDAC9, MDH1B, TGFB2, FAM13C, ITGB5, ITGA2, TOR4A, FN1, SEMA3G, SYN3, RAMP2, KRT6A, SH3TC1, CSPG4, EMP1, IRX6, PITX1, AQP1, ABCA13, TMEM154, MRPL23, OLFM4, PTGS1, DRAXIN, TMEM132D, GABRQ, TBX4, CD79B, IGF2, KRT34, SLC3A1, PHLDB2, PFKFB3, KCNN4, CCNI2, MARCO, TLR5, COL6A3, SLC52A1, C6orf141, CPQ, GPNMB, PGBD5, CLEC12A, SLC1A7, BPIFC, H2AC12, MSX2, CFI, FIBCD1, SLC16A9, ALOX5, SGSH, SLC7A8, HCK, SLC17A4, PIM1, PYGL, UGT1A1, COPZ2, EIF4EBP3, DAB2, RGPD4, RAB37, MEGF6, GSDMC, POPDC2, MROH5, GNE, ADGRD1, ERN2, HVCN1, KLK1, GLUD2, RARRES1, ANKRD29, MYEF2, COL25A1, CD14, SDR9C7, ZNF662, MAGEA4, GASK1B, SLCO4A1, B4GALNT3, ABCC2, RGPD5, PPBP, TRPM3, KCNG1, NR5A2, LMO7, SNX20, TAS2R5, ZIC2, COL8A1, ATP6V1B1, FAM50B, RASGRP2, PLEKHG7, BTNL3, MYCBPAP, INKA2, CADPS, IL36B, DUSP6, KCNQ3, FRMD1, CD96, GPRC5A, PAH, TMEM95, NAALADL1, LRRN2, RNF223, CLGN, AQP7, HSPB9, CD82, KLK10, TAS2R3, SERPINB7, FAM171B, FAT2, PADI3, CXCL3, TKTL1, NHERF4, GRIA1, EGLN3, EXOC3L4, REEP1, H2AC18, KIAA1755, GPRIN3, CFAP92, SH3RF3, CPNE4, CHIT1, ARC, CFAP70, VWA5B1, GGT1, ATP13A4, SPDYC, PRR22, MGAT5B, MAGEA10, ERO1A, N4BP2L1, TNFRSF11A, RFX8, SLC38A3, PF4, HNF1A, CFAP47, PGC, PPARGC1A, RET, SUN3, XCR1, ADCY4, ITPR1, CFAP221, ATG9B, ENTPD1, HID1, COL4A6, SETSIP, ANKRD33B, FBN2, MERTK, UTY, DOCK4, SCN4A, LY6K, ISG15, CCDC85B, CFTR, RNF39, CYP17A1, MAL, ANPEP, RUFY4, NECTIN3, NTN5, GBP4, ILDR2, IRAK2, VSTM2L, PLCE1, COL4A4, ARHGAP30, ANKRD40CL, TSPAN8, NXPE1, ETV5, H2BC12L, IL1R2, SLC6A12, TNS4, LGR5, RASL10B, SAPCD2, PLEKHH2, RADIL, LXN, ALDOB, MRGPRX1, WNT16, NFE2, INTS6L, OTOG, MYL2, H3-5, RBPMS, CCDC170, SLIT3, TP53AIP1, NCR1, GOLGA7B, MAOB, TEKT5, CAPN12, LCE3C, SCNN1B, SLC34A2, FGF3, SYCE1L, SLC44A4, CCND1, F3, SEMA3A, PAX2, LYZ, IL1A, GSDMA, TMEM253, KIAA0040, ADRA2A, GABRB3, DNAJC5G, SPAG17, HAAO, FABP3, CLDN17, DUSP5, EPHA8, NTSR1, GNAT1, POSTN, IL11, CEACAM5
